Source: Rummagene, which extracts columns of genes from supplementary tables. Genes are given as human symbols even where the study used another organism, and not in the table's order.

Genes (9): ADCY9, BACH2, CD34, ECRG4, FGF14, PRKCB, SHC2, SLAIN2, TLX3
Column: v1.xml-Table_2-Gene

Paper: PMC2639623
